Source: Rummagene, which extracts columns of genes from supplementary tables. Genes are given as human symbols even where the study used another organism, and not in the table's order.

Genes (39): PLG CYP2B6 CCL2 PTGS2 CYP27A1 TPX2 FOS NDC80 ACSL4 PON1 MMP1 CYP2C8 KIF23 CYP26A1 CDC20 MBL2 CCNB1 CPS1 CYP2A7 CYP4A11 CYP1A2 CYP2A6 KIF20A PKM CYP2E1 CYP1A1 TTK CYP3A4 ESR1 RUVBL2 CDK1 IGF1 TOP2A OTC CYP39A1 NUP62 MAD2L1 CYP2C9 PRC1
Column: aging-14-204388-s002.pdf-0-Symbol
Caption: (degree = 17) were hub genes with higher node degrees in this PPI network (**Supplementary Table 2**)

Genes (40): GCGR MT1M PCK1 GSTZ1 VNN1 SRD5A2 FMO3 TNFSF14 SMYD3 C9 CFHR4 SULT1C2 DCN GYS2 GPC3 ENTREP3 S100P ZGPAT PBK NPY1R ITIH4 C8A VIPR1 CFHR5 MEP1A BARD1 TFPI2 MT1G SHBG HRG BHMT SPP1 PDGFRA HBB CLGN NAT2 RELN SLC22A1 IGF2BP3 CCL19
Column: aging-14-204388-s002.pdf-0-Symbol_1
Caption: (degree = 17) were hub genes with higher node degrees in this PPI network (**Supplementary Table 2**)

Genes (45): SERPINH1 HELLS IGFBP3 AKR1D1 FCN3 GINS2 COLEC11 FANCG IGFALS GINS1 FBP1 CFP MYBL2 COLEC10 HMGA1 CETP IL13RA2 MELK ADH6 CTH LCAT GMNN MME FCN2 CEP55 C7 ZWILCH CENPM NOTCH1 RACGAP1 ASPM AKR1B10 ADH1A LPA MCM10 KLKB1 SDS FOSB MASP2 HJURP FOXM1 ADH1B ADH1C CDC45 SPDL1
Column: aging-14-204388-s002.pdf-1-HSD11B1
Caption: (degree = 17) were hub genes with higher node degrees in this PPI network (**Supplementary Table 2**)

Genes (43): CHI3L1 IFIT1 INAVA CLEC4M LUM COL15A1 SAC3D1 SLCO1B3 MARCO ABCA8 CPEB3 GAL3ST1 LYVE1 TACC3 GNMT GPD1 RDH16 DPT STAB2 HGFAC PAFAH1B3 P2RY13 SLC27A5 HPD KDM8 CDH19 DCXR MT1F GLS2 CD14 MT1E DBH SLCO1B1 FIRRM NGFR SERPINI1 ABCA6 SHARPIN SLC10A1 GPM6A NPC1L1 SPP2 GBA3
Column: aging-14-204388-s002.pdf-1-ADRA1A
Caption: (degree = 17) were hub genes with higher node degrees in this PPI network (**Supplementary Table 2**)

Genes (35): CA2 CCL2 NR1I2 TOP2A HMOX1 NCF1 MMP1 AKR1C3 CDK1 HSPB1 ESR1 CYP3A4 CCNB1 ACAA2 AR SPP1 CHEK1 NQO1 CYP1A2 GSTM1 NR1I3 CDK4 CDKN2A ADH1C FOS MAPK1 CYP1A1 IGFBP3 PON1 HK2 ACACA CAT MYC MGAM PTGS2
Column: aging-14-204388-s002.pdf-5-Symbol; aging-14-204388.pdf-12-Symbol
Caption: (degree = 17) were hub genes with higher node degrees in this PPI network (**Supplementary Table 2**)

Genes (35): PRC1 KIF20A PKM CYP2C9 CYP1A2 TOP2A FOS CDK1 MAD2L1 CYP26A1 PTGS2 CYP2B6 ESR1 PLG MMP1 TPX2 ACSL4 CPS1 NDC80 KIF23 CCL2 OTC CYP2A6 CYP39A1 CYP1A1 CYP27A1 NUP62 CCNB1 CYP4A11 IGF1 CYP2C8 RUVBL2 CYP3A4 CYP2A7 CYP2E1
Column: aging-14-204388.pdf-8-Symbol

Genes (36): ITIH4 C8A SPP1 S100P ENTREP3 HRG NPY1R NAT2 VIPR1 DCN TNFSF14 SHBG IGF2BP3 TFPI2 PCK1 GPC3 BARD1 PDGFRA MT1M SRD5A2 CCL19 ZGPAT CFHR5 VNN1 MEP1A CFHR4 PBK C9 MT1G SLC22A1 GCGR SULT1C2 RELN GYS2 BHMT SMYD3
Column: aging-14-204388.pdf-8-Symbol_1

Genes (46): IGFBP3 C7 ADH6 FANCG CTH HELLS MME GINS2 MAT1A AKR1B10 KLKB1 MELK MYBL2 HJURP FBP1 FCN2 IL13RA2 FCN3 HMGA1 ADH1C CFP GMNN ASPM MCM10 SDS AKR1D1 ADH1A FOXM1 ADH1B GINS1 ZWILCH PON1 HSD11B1 LPA NOTCH1 LCAT CENPM TTK COLEC11 COLEC10 MASP2 CEP55 RACGAP1 CDC45 SPDL1 MBL2
Column: aging-14-204388.pdf-9-CDC20

Genes (44): SLC27A5 GPM6A DCXR FMO3 CLGN GBA3 ADRA1A P2RY13 GSTZ1 SLCO1B3 SAC3D1 GAL3ST1 NPC1L1 GNMT SLC10A1 SERPINI1 MT1E CDH19 FIRRM MARCO ABCA6 BCHE SPP2 MT1F SLCO1B1 STAB2 CPEB3 TACC3 LUM KDM8 HGFAC DPT GLS2 HPD LYVE1 ABCA8 INAVA RDH16 SHARPIN PAFAH1B3 CLEC4M NGFR IFIT1 GPD1
Column: aging-14-204388.pdf-9-HBB

Genes (296): MASP1 PBK CAT ACOX1 KNTC1 BHMT2 ACAA2 CYP2C19 GNMT SRD5A3 GINS1 HSD11B1 EHHADH IL1RN GCKR CYP3A4 SDC3 PON1 GZMH CTH GNA14 KNG1 CDCA3 MCM5 COMT CDKN3 CDC25C EPHA3 CXCL12 C6 HAO2 CHD3 GIT2 HSD17B6 SHCBP1 PECR RRM2 DAO MASP2 ALDH2 AKR1C3 H2BC9 CDKN2A CYP26A1 MAPK1 LCAT FANCF RRP9 CEP55 TEK MCM3 THBS1 DLGAP5 KIFC1 CDC45 RAD51AP1 FBP1 PLCB1 E2F5 ZWILCH ADH6 GCDH E2F6 H2BC12L ADAMTSL3 ASPA CCL2 CDCA8 CDK1 FEN1 PRC1 CDC20 ALDOA ASS1 ECT2 NUP62 NUP43 DTL RFC4 AR AKR1D1 GINS4 CENPU GPC3 CDK4 POLR2K CD4 EZH2 FYN PES1 GINS2 ACOX2 GINS3 FOXM1 RRM1 UBE2S CHAF1A ACLY TACC3 BGN MYBL2 ESR1 ACAA1 KIF23 AAAS MCM4 EHMT2 KLKB1 ARRB2 SERPINC1 HMGCS2 CBX4 PLG FOSB CBX5 HMGCL NASP RDH16 PCK1 KPNA2 KIF20A NUSAP1 ACADL CKS2 MCM6 SULT1A1 MMP1 MBL2 ABAT F11 ALDOB AURKB CHEK1 CCNB2 CENPE NUP93 SPDL1 OTC FANCG ADH1A C1S CYP4F2 COL4A2 SLC27A2 CCR1 XYLT2 LCK KIF14 CYP2B6 EPHX2 TTK AURKA CYP4F3 PTTG1 PRIM1 LAMA3 ACADSB PIN1 CCL4 ASPM CYP2E1 COL4A1 SMC4 PTPRC PTGS2 TYMS PCLAF ORC6 NRAS EGR1 NCAPG CKAP2 ADAMTS1 CDK5 CXCR2 CYP3A7 C1R HJURP CYP2C8 F8 TIPIN AGXT PAK1 ECHS1 CETP PLK4 BARD1 KIF4A KIF18B ALPL MCM2 ALDH1A3 ACAT1 GMNN ALDH1B1 TKT LEF1 F2 E2F8 MAD2L1 PKM AOX1 FPR1 COL4A5 ENO3 CCNB1 H2AX CD247 F12 MPV17 CYP1A1 C9 AACS OIP5 SP1 ALDH6A1 CYP4A11 DTYMK CBX8 ALAS1 ADRB2 MELK IGFBP3 CYP2C9 WDR46 KIF18A ZWINT SRD5A1 APOA1 C8A SNRPD1 SPC25 CPS1 C7 RAN CHAF1B SERPING1 C1QB IL1RAP ADAMTSL2 CCNE1 BHMT CD8A DSN1 KIF11 CYP2J2 NCAPH BUB1 CENPF FOXO1 IRAK1 MSH2 BCL9 NDC80 H2AZ1 IGF1 MYC UBE2C C8B PRMT5 CDC6 FGFR2 PRIM2 CXCL2 PROC NUP155 MNAT1 HAO1 DSCC1 TPX2 CYP2A6 HSD17B2 RACGAP1 HP CAD H2BC17 POLE2 SMC2 GLUD1 GSTM1 MCM10 FOS TOP2A LMNB1 DCN ADH1B LCP2 PHC1 IGFALS CYP1A2 ENPP1 CFP LPA ADH1C G6PD BUB1B
Column: aging-14-204388-s001.docx-0-Network_Node
Caption: and TOP2A (degree = 62) were the top three hub genes in this network (**Supplementary Table 1**)

Genes (295): GCNT3 BCAT1 DPYS ENPEP GGT5 AKR1B10 FMO5 CYP27A1 LUM GRHPR SDS PIK3C2G PSPH CENPM MTTP SYNE1 DHTKD1 SF3A2 HK2 PPIH DONSON RRS1 TBXAS1 FXYD1 STAB2 MT1H STIP1 CRLF2 TMPO SARDH PPCDC LHX2 TPM2 FGF16 DCXR CHI3L1 IRAK3 ARG1 SRD5A2 LILRB2 CIITA IL33R MLST8 ASPH PTPRB DKK1 BDH1 PAFAH1B3 TTR OGDHL NKG7 ACD PEMT KAZN UBE2M APOM CCNF ACSL4 WDR18 USP1 IL33 IGFBP6 PAK1IP1 HMOX1 MYCN NCF1 PLPP3 AFP PROZ HAMP NR1I2 CCL16 PHF21A SERPINF2 H2AC17 VRK1 NTF3 RBP1 MRC1 ALDH1L1 CDA IGFBP2 HMGA1 MUC13 CCT6A NGFR LYVE1 FCN3 FOLH1 NAT2 IL13RA2 HTRA2 CSAD KLHL12 ASNS CSPG5 AP1M2 EXOC5 EXOC3 HELLS SHBG CDYL PRKG1 SLC22A1 CD1D NMRK1 ST3GAL6 SMYD3 PCOLCE MTHFD1 SERPINH1 FCN2 NSUN6 HS2ST1 RUVBL2 MGA BCKDHB MT1G F13B MAT1A TREH GLRX ADK CDO1 LIPC TBCD ALAD APOF ITIH4 PTDSS2 FMO4 ANK3 AOC3 CCL21 CLEC4M GPD1 DUSP9 DNMT3L ERCC2 CD244 EPHA2 CHST4 HBB BBOX1 NPHS2 SETDB1 RCL1 ACSL5 ASL CBLC DNAJC6 PGAM2 PDGFRA TRAT1 HSPB1 PDE4B SOCS2 PFDN4 ANGPT2 ERCC6L HAAO KLHL2 KDM8 FGF13 PLAAT3 ZMAT5 PPL SCN2A GPT TFR2 TK1 ADAM15 SLC27A5 FOSL1 BDH2 COL5A3 GLS2 SERPINE1 TKFC LMNB2 IGFBP4 FGL2 CDKN2C FTCD SPP1 ABCA6 LOX PDE2A PTPN22 COLEC11 DIO1 PTPN13 DHODH SNRPC BATF TBCC ID1 SPTBN2 IL7R SERPINA10 ID3 USP39 APOA4 AGPAT4 CYP2C18 NQO1 CPT2 IL18RAP MMP12 EDNRB CYFIP2 NOL12 CCL20 DCTPP1 HRG ROBO1 SMARCAL1 ASRGL1 KRI1 GADD45G GNAL AKAP12 DCLRE1B KMO SULT2A1 A2M MEFV GADD45B RELN SLC10A1 CBX1 NEB MUC6 CKAP4 SOX4 APOL1 PKN1 IL18R1 MMP11 GHR PINK1 SC5D UPB1 CD14 VSIG4 GRIN2D GYS2 ACSL1 STMN1 PYGB HPX CD163 PTH1R SLC47A1 KCNMB3 SQLE CES2 HPD MGAM LAMA2 F9 GCH1 S100A8 PTGIS NFE2 TAT FKBP10 DUSP4 DPT OAT RFX5 ATP1A1 HPR DBH FMO3 COPS7B FBLN5 CCL19 ACACA NR1I3 SPN GSTZ1 PCK2 GDNF IFIT1 ABCB11 FCGR2B RRAGD HGD AGTR1 IHH ATAD2 TDO2 GREB1 TRDN
Column: aging-14-204388-s001.docx-0-Network_Node_1
Caption: and TOP2A (degree = 62) were the top three hub genes in this network (**Supplementary Table 1**)

Genes (1075): GPD1 HCLS1 SARDH IMPDH2 CXCL2 FEZ1 HTR1A HPR MEP1A GZMK MTTP NXF3 PRCC DHODH RND3 SPAG4 EXOC3 P3H2 ARRB2 H2BC17 GIMAP6 LAPTM4B GAL3ST1 PODXL2 PTDSS2 EXOG MMP1 SERPINI1 OIP5 CST7 ACOX1 TBCC TEK N4BP2L1 SLC1A1 EPHX2 SERPING1 KAZN PIK3C2B C1S SLC23A2 FMO4 SPTBN2 SPINK1 KCNJ8 DACH1 DNAJB6 PTPN22 MEFV HJURP RRS1 MRC1 MT1E CDKN2C CYP26A1 BHMT CPN2 CNIH4 NPR3 KCNE5 PIN1 SLC35E3 RAN HAO2 ARL4A LMNB1 TP53I3 SVEP1 CCT6A ADAM15 PRAF2 LOX NAT2 COMP CLEC4M CDK5 PLG MME LRRC42 FBP1 MMRN1 FTCD LPA CCL16 BDH1 GCH1 KIF14 MCM3 NCAPG SORL1 TTC38 E2F6 DNAJC6 KRT16 TUBG1 PPL HMGCL KLHL12 PBK CCNE1 FABP5 SRD5A2 KDM8 EXOC5 CCNF TRIM16 PVALB CIITA SLC2A8 SPC25 CBR4 RUVBL2 CPEB3 ACACA HPGD CCL23 BTBD3 P2RY13 FNBP1L VRK1 PLPP3 SERPINA4 MCM2 ECHS1 ZNF696 DONSON IGFBP2 MNAT1 ZNF706 MT2A JPT1 ACSL5 FCN2 CYP4F3 FGFR2 STMN1 CKAP4 DSCC1 GPC3 LYSET PTPRB HMOX1 ASL NPY1R SLCO1B3 GYPC CD244 MCM10 ABAT ZNF157 TPM2 ANGPT2 BCAT1 DCLRE1B COL14A1 FANCF CYP3A43 NDUFA7 KNTC1 CENPE CKAP2 NDRG3 COLEC11 ID4 CENPU EHHADH GHR EHD3 SLC17A3 IGK FGF13 NR1I3 CPS1 FHL1 COL4A1 NOL8 TCIM LUM CD320 DTYMK HMGA1 F12 OR1E1 MNX1 STEAP3 RRM1 RELN KLHL2 ZBTB6 DCXR PTGIS ACAA1 PDE2A ILF2 ANO10 LGSN CTH FIRRM ABCA8 EXPH5 CCL21 MSRA BCKDHB ERCC2 MFAP4 ITIH1 HSPB1 ADGRG6 IRAK1 C17orf75 LEF1 RBP1 TMC5 CCL2 PES1 ABCC2 LILRB5 PTGFR AFP DIRAS3 ENO3 GNA14 OAT PIGC ZBED8 E2F8 GABARAPL1 CHEK1 ITIH4 HAGH SLC17A2 GPM6A HGD CDC37L1 KNOP1 ADAMTSL3 ASNS EDNRB SLC47A1 A2M PCLAF SRD5A1 TFPI2 CYP4F12 LIFR KLKB1 H2BC12L ADH1B AACS YKT6 ADK ZFP37 GFI1B GREB1 PXDC1 PECR S100A8 KIF18B FEN1 IGFBP4 SULT1A1 SULT2A1 G6PD NDC80 GINS4 CCNB2 GRAMD1C IGF2BP3 CPT2 ZCCHC24 NT5DC2 BUB1 WSB2 F11 PTPRC MASP1 DAO TREH NRAS KCND3 PINK1 TPX2 SLC10A1 PRSS53 PAK1 PDK4 NDRG2 XYLT2 NUP155 F2 SLC22A7 VNN2 AKAP12 ABT1 FOXRED2 PAFAH1B3 SLC6A12 CTSO ZFPM2 CD160 INTS8 CDC20 GCGR SETDB1 CHCHD3 SOAT2 FANCG MT1HL1 ANG GFOD2 HP CKS2 PGAM2 ADAMTS1 GNE WDR18 HSD11B1 FYN KLRF1 CWF19L1 ACLY HGFAC SC5D UBE2S PRODH2 NUP62 MYO1F ADH1A GSTZ1 CCL25 APOL2 TBXAS1 SAC3D1 CDC45 ACAA2 CRHBP SERPINC1 ANKEF1 MPPED1 CHI3L1 GYS2 TMEM106C SLC46A3 BGN SV2B DTL NFE2 PCTP GREM2 LECT2 MAPK1 P3H4 SPP1 SCN2A ADH6 CETP LGALSL KPNA2 TBCD FAM13A AGBL5 ESM1 PKN1 SLC10A3 ABCB11 ALDH6A1 CXCL12 BUB1B HLF SLC16A4 SLC1A2 USP1 ATAD2 ACSM3 TWSG1 ASRGL1 EPHA3 LDB2 SLC39A2 FKBP11 SMPX ETNPPL C9 CFP ZWILCH USP39 ASAP3 CFD LCP2 KLRB1 REG3A TRAF2 PON3 AASS IGFALS MMP12 CCL4 STAB2 PFDN4 LILRB2 PRKG1 MXRA5 TTC39A PLIN1 RASAL2 TCF21 FOS AR SLC9D1 TTLL1 HIC2 ENTREP3 GOLPH3L MOGAT2 NABP2 TCFL5 CBX5 RNF144A FOSB ANKZF1 CYP1A2 ASPH MPC1 COL4A5 PCDH9 CYP4F2 POU3F2 H2AC17 KIFC1 KMO BRD3OS HAO1 PLVAP SP1 GPT ZNF165 ECT2 APBA1 RGN NOL12 ABCB4 GPSM2 RFC4 HSD17B2 DPYS COL5A3 SEC14L2 IRAK3 ALAS1 EGR1 TTR COX7A1 PDE9A CD8A PAMR1 NECAB2 TOP6BL CA2 MT1G CCR1 SHCBP1 SLC2A2 CCL20 PLCE1 SDS RDH16 PARPBP MAGEA6 RADX CYP2C8 ACOX2 FKBPL HAMP CA9 DCN ALDOA CNNM4 OLFML3 CDCA3 AGXT SMYD3 PDE4B CDKN2A DNASE1L3 RFX5 CCNB1 JCHAIN CRISPLD2 REXO4 HMGCS2 ARG1 IL1RN CDK1 BHMT2 LAGE3 LCAT HMGN1 ACADL NUDT1 SUSD4 PRUNE1 SLC75A1 SMC4 SLC6A8 MPDZ NSUN6 ITGB1BP1 IGSF3 CD163 FXYD1 CNGA1 CD24 STEAP4 ZCWPW1 C1RL NGFR SLC4A2 FBLN5 PSPH ALDH1A3 ANGPTL3 RAB23 ALPL BCHE ECHDC2 CDA KCNAB1 FAM149A AGPAT4 PCOLCE TOP3B IHH CYP4A11 SULT1C2 TFR2 APBA2 TNFSF14 GBP1 MAD2L1 ZNF3 E2F5 SRD5A3 H2AX C1QB KRI1 STARD5 TAT UGT2B15 SMYD5 DLC1 RAD54B SHARPIN FGF16 MNS1 MSH2 RCN2 RRP9 CDO1 ZNF385D ZWINT CAT TIPIN UPK3A UPB1 LCE2B CYP2J2 RGP1 MAT1A GADD45B CUL9 RALY XK AKR1D1 SLC22A1 DUOX2 FGL2 GDNF SMAD6 CBLC DPP3 CYRIB DKK1 MYL10 RGS5 ANGPTL4 GADD45G NDRG1 BDH2 CYP2B6 CGREF1 ST3GAL6 CLGN SMC2 MYRIP DNAJC12 NKG7 ETV4 CFHR4 TK1 CES2 AKR1B10 RAD51AP1 RRAGD CD55 KCNN2 ZC3H13 PLAAT3 CIZ1 CENPF KNG1 ZGPAT F8 CLEC1B FMO3 FHL5 CAD BBOX1 F9 PCK2 TMEM156 CHST4 IGF2BP2 GGT5 KIF18A AURKA FPR1 PAIP2B HYAL1 ALDH8A1 WFDC1 VSIG4 DUSP9 HS2ST1 HSD17B6 MASP2 KIF11 OGDHL CFHR2 HPX ADGRE2 CD1D ETFDH ASIC1 CASP4 CYP2C19 SHBG CYP3A4 PLCB1 MPHOSPH9 MPV17 GHSR IGFBP3 AGTR1 ENPP1 MCM6 AIF1 COMT CYP2C9 DNALI1 SERPINB9 TYMS NEB PYGB TMPO NQO1 PEG10 CHD3 C1R TRDN ID1 LYZL6 PRIM2 ALDH2 MT1F FCGR2B SMARCAL1 RIPK4 CCN1 ABCA6 ACSL4 MARK4 TAGLN2 SLC6A6 PHC1 ZNF580 ACD IL18R1 EPHA2 TKFC HK2 ATP1A1 FAP EVI2B C1QTNF1 POLR2K SNX17 ADCK2 FMO5 C8B VNN1 TSKU SOX4 SPDL1 DOCK2 ALDOB CYP39A1 UGT2B28 CD247 GSTM1 GINS3 C4BPA NF2 ALLC ARHGAP4 CFHR5 SOCS2 STK39 MS4A5 LY6E PEMT PTH1R PIK3C2G NCLN ZFYVE26 IL1RAP CRLF2 AP1M2 MCM4 CYFIP2 DUSP4 APCS PON1 TENM1 HELLS MGA MAN1C1 SERPINF2 ASPN LIPC PRC1 CYP2A7 CD69 GPR20 PRG4 GLS2 MUC13 CD300A GMFG RUNDC3B MS4A6A ERCC6L ANK3 IGF1 TPD52L2 CYP2E1 CSAD CD5L SLCO1B1 APOA4 GRHPR NPHS2 AOC3 DGCR2 GZMH RHBDD3 ALDH1B1 CWH43 DBH DHTKD1 TRIM22 PTTG1 FOSL1 BATF CHAF1A FER PBLD ORC6 KIF20A S100P CD4 PROC SPP2 CENPM COPE ADD2 F13B SCRIB TRAT1 RIDA RNF41 KIF4A CIDEB ENAH PRR7 SENP7 LHX2 CYP2A6 MYCN COL4A2 PCSK1N ZFP36 DNAJC10 PRMT5 VIPR1 ZNF184 TMOD3 EMC9 RIBC2 ASPM RTL8A TRMT2A DCTPP1 PHF21A ABHD6 APOL1 MYBL2 PHLDA1 MBNL2 IL18RAP MGAM EHMT2 PDIA6 ZNRD2 CYP1A1 POGK SSX1 ZNF74 FETUB AKIP1 TTK ZNF532 SLC38A4 GSTA3 SNRPD1 CBX4 NUP43 SPATA6L TDO2 MT1H CXCR2 TMEM100 CD14 ACSM5 ADRA1A CDC25C DIO1 MBL2 ADIRF PLAC8 ANKRD55 CBX8 RCL1 MELK KBTBD11 KCNMB3 SNRPC C8A PRIM1 TOP2A BARD1 ALAD AKR1C3 SATB1 INAVA FOXE1 ECM1 TACSTD2 CDHR2 MMP11 CHAF1B NUP93 GINS2 NR1I2 DLGAP5 APOM ACSL1 GMNN BTBD2 PTPN13 GCKR UBE2M SLC38A12 COLEC10 NTF3 LAMA3 SYNE1 AOAH DSN1 AURKB GRIN2D MTHFD1 CYP2C18 IL33 FCMR SDC3 ADGRE1 MUC6 YJU2 COPS7B COBLL1 LCK SPN GNMT PCK1 ASPA HPD DNMT3L NMRK1 SF3A2 CDYL BCL9 CCL19 SSR2 NASP PFKFB1 ROBO1 GINS1 NUP62CL PDGFRA NVL PTGS2 ENPEP MLLT11 ALG12 LSM14B RETREG1 SQLE RRM2 RAB38 ABLIM3 CDK4 MFSD6 GLUD1 IL33R ZMAT5 GLRX IL13RA2 CDH19 KIF23 NPC1L1 GMDS SLC37A1 SLC28A1 ZFHX3 ACAT1 SERPINA10 HAAO PLK4 H2BC9 PROZ OTC GPR6 HBB GNAL AAAS LMNB2 AZGP1 HTRA2 CBX1 ANO1 RNF125 ASGR1 CEP295 SCUBE3 FCN3 MDK ALDH1L1 SLC39A6 SAMSN1 ATP13A2 MLST8 CEP55 COL15A1 FBXO17 APOA1 PAK1IP1 AOX1 GCNT3 HRG DPT HMGB2 LAMA2 GSTA1 AFM LYVE1 POLE2 DLG5 MYC PLXNC1 ADRB2 C7 NUSAP1 PKM IFIT1 GAS1 PRG2 FOXM1 CSPG5 MARCO SLC27A5 LAG3 TKT NCF1 STIP1 PPCDC CXCL14 SERPINH1 THBS1 MCM5 FOLR2 ECM2 MT1M GTPBP2 GCDH GIT2 MCOLN3 ADH1C CEP131 BLMH RACGAP1 CDC6 ECHDC3 FOXO1 LST1 CYP27A1 ANXA10 AXL CDCA8 GPATCH1 SCGN ID3 NCAPH AQP9 RCAN1 FNDC4 ACADSB AKR7A3 IL10RA ALPK3 APOF IGFBP6 ASS1 CYP3A7-CYP3A51P BANK1 POPDC3 C6 UBE2C CILK1 PDK1 ZG16 TACC3 SERPINE1 H2AZ1 TFPI CA5A PDGFRL ESR1 GPR65 RPL39L PPIH RAB17 ADAMTSL2 FKBP10 CCDC144A SRPX MT1X CDKN3 PLSCR4 EZH2 G0S2 GBA3 WDR46 SLC27A2 IL7R GLYAT
Column: aging-14-204388-s001.docx-1-HCC_DEGs
Caption: and TOP2A (degree = 62) were the top three hub genes in this network (**Supplementary Table 1**)

Genes (222): RASA1 CDKN1A NQO1 MPHOSPH9 CDKN2A ABCG5 BMP2 PLAT NR1I3 MAOB PAFAH1B3 MMP9 MAPK1 PLAU ANKRD55 AKR1B1 DCAF5 DONSON IGFBP3 GABRA1 XDH HMGCR ADRB2 F7 GABARAPL1 PTGER3 ODC1 STAT1 NR3C1 AR PGR CCNB1 MAPK3 ACHE TMEM106C ESR2 RELA VEGFA NPEPPS SLC38A12 NOS2 RACGAP1 SOD1 TGFB1 C1QTNF1 CYP3A7-CYP3A51P NR3C2 MPO JUN EGF PCOLCE FOS CYP1B1 IFNG ABCG2 ADRB1 HAS2 KCNH2 DPP4 MYC DUOX2 SERPINA4 ADRA1D CYP1A1 PSMD3 INSR IGF2 CDK1 NCOA2 HSPB1 ADH1C CA2 ICAM1 SLCO1B1 DIO1 THBD GABRA3 SERPINH1 NFKBIA ADAMTSL3 CXCL11 CCNA2 CCND1 NKX3-1 TP53 SULT1E1 CHRM2 GJA1 AHR OLR1 CHRNA7 GSTP1 ADRA1B NFE2L2 IRF1 GSK3B PPARG IL10 MMP3 ALOX5 RAD51AP1 CHEK2 CHRM1 RXRA IL2 PRKCB ACACA IL1A ABCA1 F3 CASP3 DPEP1 E2F2 CDK2 SLC2A4 RAF1 SLPI CTSD ELK1 PPP3CA CXCL2 GPATCH1 LTA4H PYGM PTGS2 E2F1 NCOA1 LYSET MGAM PPARD CXCL10 IKBKB PRKCA PIM1 BCL2 CTRB1 SCN5A GSTM2 IL1B CXCL8 CAV1 GSTM1 RUNX1T1 SLC6A3 AKR1C3 GRIA2 TOP1 SELE HTR2A FAM149A CHEK1 MAPK14 HK2 EIF6 PPARA TOP2A MAPK8 HSF1 BRD3OS CASP9 HMOX1 DNASE1L3 SERPINA10 TNF IL6 ADRA1A CALM3 VCAM1 CYP1A2 SLC6A2 SOD3 MMP2 BIRC5 GADD45G NR1I2 SPP1 ABCG8 PRSS1 SERPINE1 AKT1 ADRA2A MMP1 TMEM100 AHSA1 PTEN POR GADD45B BCL2L1 NOS3 CHUK NCF1 BAX ACAA2 RB1 MAOA POLD1 ESR1 EGFR HIF1A CD40LG RASSF1 PTGS1 CRP COL3A1 CYP3A4 PARP1 CHRM3 GRAMD1C ERBB2 SERPING1 COL1A1 ERBB3 CCL2 HSPA5 RUNX2 CLDN4 CAT CASP8 ACP3 HERC5 PON1 SERPINB9
Column: aging-14-204388-s001.docx-1-Radix_Bupleuri
Caption: and TOP2A (degree = 62) were the top three hub genes in this network (**Supplementary Table 1**)

Genes (159): CASP7 PRKCA CHRM3 SCN5A RELA NFKBIA VCAM1 ADRB2 JUN NR3C1 TYR CCND1 STAT1 IL10 AKR1B1 PYGM CYP1A1 CCNA2 ABCC1 SLC6A3 NR1I2 CDK2 ADH1C CALM3 MAOB ADRB1 HTR3A DPP4 AKT1 RXRB SLC6A2 ICAM1 GSTP1 SLC6A4 INSR MAP2 CTRB1 KCNH2 GSK3B NCOA1 IL6 MAPK14 PIM1 IKBKB MAOA AHSA1 SLPI RXRA PPP3CA PTGS1 PDE3A DRD1 ADRA1D CHRNA2 PTGES PPARG POLD1 CD40LG DHCR24 CYP1B1 NCF1 CHRM5 TNF CHRM2 IL4 MMP1 MAPK1 SREBF2 BAX PRSS1 HMGCR PLAU APOE MMP9 GSTM1 CASP3 ADRA2A HAS2 ADRA2C ADRA1B ABCA1 CHRM1 MAPK8 AKR1C3 SLC2A4 MET SLCO1B1 ESR2 DPEP1 ABCG5 CDKN1A CHEK1 AR ADCY2 XDH ALOX5 CA2 APP CYP1A2 OLR1 PCNA HTR2A CASP9 TOP1 KDR CYP3A4 IL2 PTGS2 F7 TOP2A PGR ABCB11 CASP8 PPARD OPRM1 MCL1 BIRC5 EGFR IFNG CCNB1 ACHE XIAP NCOA2 ERBB2 NR1I3 NOS2 CHRM4 DRD2 LTA4H NR3C2 NUF2 CHRNA7 DIO1 AHR GABRA3 OPRD1 ADRA1A RB1 CDK4 CDK1 HMOX1 SELE GABRA1 BCL2L1 PSMD3 MMP2 VEGFA BCL2 ESR1 MDM2 GRIA2 TP53 TGFB1 ABCG8 SREBF1 MAPK3 DRD3 PON1 GSTM2
Column: aging-14-204388-s001.docx-1-Rhizoma_Cyperi
Caption: and TOP2A (degree = 62) were the top three hub genes in this network (**Supplementary Table 1**)

Paper: PMC9740357
